Paper: PMC4893159 (part 2 of 4)
Source: Rummagene, which extracts columns of genes from supplementary tables. Genes are given as human symbols even where the study used another organism, and not in the table's order.

Column: mmc7.xlsx-Table_S6B-ENSG
Caption: We also recorded the UV-induced phosphoproteome (Figure 3C; **Table S6**)  Table S6. Phosphoproteomics, Related to Figures 3
Genes (294): AASDHPPT ABI1 ABLIM1 ACD ACIN1 ACTN1 ACTR8 ADIG ADRM1 AFDN AFF4 AGFG1 AKAP12 AMPD2 ANK3 ANKRD27 APBA2 APC ARHGAP21 ARHGEF11 ARHGEF12 ARHGEF2 ARHGEF26 ATAD2 ATAD5 ATE1 ATP11C ATP13A1 ATP5F1B ATRX ATXN2L BAG1 BATF3 BCLAF1 BLTP3A BRCA1 C2CD2L C2CD5 CACNB2 CANX CAST CCAR2 CCDC82 CCDC88A CCT3 CENPF CEP170 CEP170B CEP72 CGN CHCHD3 CIC CLASP1 CLASP2 CLSPN CNOT12 COPS3 CSTF2 CTBP2 CTNNB1 CTTN DBN1 DBNL DCK DDX17 DDX47 DHX40 DLGAP5 DNM1L DOCK7 DVL3 DYNC1I2 EDC4 ELAVL1 ENSA EP400 EPB41L2 EPB41L3 EPN2 EPS15L1 ERC1 ESCO1 EYA3 EYA4 FAM53C FANCD2 FARSA FKBP15 FKBP5 FMN2 FNBP1L GAB1 GLCCI1 GPATCH8 GPRC5A GPS1 GTF2B GTF3C1 H2AX HID1 HIVEP1 HMGA1 HMGN4 HNRNPLL HOXB6 HP1BP3 HTATSF1 HUWE1 ICE1 INPP5E IRS2 ITPRID2 JCAD JMJD1C KAT6A KAT7 KCTD12 KHSRP KIF23 KRI1 LASP1 LIG1 LIMA1 LPCAT4 LRRC41 LRRFIP1 MAF1 MAGED2 MAP1B MAP7D1 MAPK14 MAPRE1 MARCKSL1 MATR3 MCM2 MCM6 METTL3 MIDEAS MRPS27 MTA1 MTMR7 MYBBP1A NASP NBN NDRG3 NEXN NIPBL NKAP NPM3 NRARP NSMCE3 NSUN2 NUCB1 NUCKS1 NUDCD3 NUDT5 NUFIP2 NUMA1 NUP107 OSBPL11 OSBPL8 OXSR1 PABIR2 PABPN1 PAFAH1B2 PCBP1 PCDH7 PDCD11 PDLIM5 PEAK1 PELP1 PEX1 PHACTR2 PHACTR4 PHAX PHF14 PJA2 PKP4 PLEKHG3 PNN POLR3E POP1 POU2F1 PPFIBP1 PPIG PPIL1 PPM1G PPP1R7 PPP2R5D PRKCA PRKD1 PRKDC PRPF38B PRR14L PSMD4 PTPN1 RAB3IP RAD50 RAD51AP1 RALGAPA1 RALY RASA3 RCOR1 RFC1 RIF1 RMDN3 RNF20 RPTOR SAE1 SASH1 SCAF11 SCYL3 SF3B2 SFSWAP SIRAL1 SLBP SLC3A2 SLC4A1AP SLK SMC3 SMCR8 SMG5 SMG9 SNAP23 SNRNP27 SP1 SPAG9 SPEN SPTBN1 SRCAP SRRM1 SRRM2 SRSF12 STAU1 STING1 SUPT20H TACC1 TAOK3 TBC1D1 TBC1D15 TBC1D22A TBC1D30 TBCB TCEA1 TCEAL3 TCOF1 TENT4B THRAP3 TICRR TIPIN TIPRL TMEM163 TMPO TNIK TOP1 TOP2B TP53BP1 TP53I11 TPR TRAFD1 TRIM24 TRMT2A TSC2 TTC1 TTC28 TXLNG UBE2C UBE3A UBE4B UBR5 UBXN4 UBXN7 UGP2 UIMC1 UPF1 USP1 USP20 USP28 UTP14A UTP3 VPS35 WDR26 WDR44 WDR7 ZC3HAV1 ZC3HC1 ZFPM1 ZMYM4 ZNF239 ZNF281 ZNF318 ZNF470 ZNF711 ZNF774

Column: mmc7.xlsx-TableS6C-gene_name; mmc7.xlsx-TableS6C-ENSG
Caption: We also recorded the UV-induced phosphoproteome (Figure 3C; **Table S6**)  Table S6. Phosphoproteomics, Related to Figures 3
Genes (14): ARHGEF11 CACNB2 CEP170B MAP1B NRARP POU2F1 STAU1 TACC1 TNIK UGP2 ZNF239 ZNF470 ZNF711 ZNF774

Column: mmc4.xlsx-Table_S3-gene_name
Caption: We similarly examined the changes in the RNAPII interactome upon UV irradiation (Figure 2C; **Table S3**)  Table S3. RNAPII Proteomics, Related to Figure 2
Genes (1856): AAAS AAMP AARS1 AARS2 ABCE1 ABCF2 ABCF3 ABT1 ACAA2 ACAD11 ACAD9 ACADM ACAT1 ACAT2 ACBD3 ACIN1 ACLY ACO2 ACOT13 ACOT2 ACOT8 ACOT9 ACSL1 ACSL3 ACSL4 ACTBL2 ACTG1 ACTL6A ACTN1 ACTN4 ACTR1A ACTR2 ACTR3 ACTR5 ACTR6 ADAP2 ADAR ADNP ADRM1 ADSL ADSS2 AGL AGPS AHCY AHNAK AIFM1 AIMP1 AIMP2 AKAP1 AKAP12 AKAP8 AKAP8L ALDH18A1 ALDH1B1 ALDH2 ALDH3A2 ALDH5A1 ALDH6A1 ALDH9A1 ALDOA ALG13 ALYREF AMBRA1 AMOT ANAPC1 ANAPC2 ANAPC4 ANAPC5 ANAPC7 ANK3 ANKFY1 ANKHD1 ANP32A ANP32B ANP32E ANXA11 ANXA2 ANXA5 ANXA6 ANXA7 AP1B1 AP1G1 AP1M1 AP1S2 AP2A1 AP2A2 AP2B1 AP2M1 AP2S1 AP3D1 AP3M1 AP3S1 API5 APMAP AQR ARCN1 ARF4 ARF5 ARFGEF2 ARGLU1 ARHGAP35 ARHGDIA ARHGEF10 ARHGEF2 ARID1A ARID1B ARID2 ARID3A ARID3B ARID4A ARID4B ARL1 ARL8B ARMC6 ARMC8 ARPC1B ARPC2 ARPC3 ARRB2 ASCC3 ASH2L ASNS ASPM ASXL1 ATAD3A ATG13 ATG2A ATG7 ATL2 ATL3 ATP12A ATP1A1 ATP1B3 ATP5F1A ATP5F1B ATP5F1C ATP5MG ATP5MK ATP5PO ATP6V0D1 ATP6V1A ATP6V1H ATPAF1 ATR ATRIP ATXN10 ATXN2 ATXN2L AURKB BABAM2 BACC1 BAG2 BANP BAP1 BAZ1A BAZ1B BAZ2A BCAS2 BCAT2 BCCIP BCLAF1 BCOR BCR BIRC6 BLM BLTP3B BMI1 BOD1L1 BPTF BRAT1 BRCA1 BRD4 BSG BTAF1 BUB3 BUD23 BUD31 BYSL BZW1 C1QBP C2CD5 C8orf33 CACYBP CAD CALD1 CALU CAMK2D CAND1 CANX CAPN1 CAPN2 CAPNS1 CAPRIN1 CAPZA1 CAPZB CARM1 CARS2 CASK CBS CBX3 CBX5 CCAR1 CCAR2 CCDC124 CCDC47 CCDC88A CCNB1 CCNK CCT2 CCT3 CCT4 CCT5 CCT6A CCT7 CCT8 CD2AP CD2BP2 CDC16 CDC20 CDC23 CDC27 CDC37 CDC40 CDC42 CDC42BPB CDC45 CDC5L CDC7 CDC73 CDH1 CDK1 CDK11A CDK5 CDK5RAP3 CDK9 CDKN2A CDKN2AIP CECR2 CENPV CEP170 CEP250 CFAP20 CFL1 CHAF1B CHAMP1 CHD3 CHD4 CHD7 CHD8 CHERP CHTOP CHUK CIAO1 CIP2A CIZ1 CKAP2 CKAP5 CKB CLIC4 CLINT1 CLK3 CLP1 CLPB CLPP CLPX CLTC CLUH CMAS CMTR1 CNNM3 CNOT1 CNOT11 CNOT7 COIL COPA COPB1 COPB2 COPE COPG1 COPS2 COPS3 COPS4 COPS5 COPS6 COPS7A COPS7B COPS8 CORO1A CORO1B CORO1C CORO7 COX4I1 COXFA4 CPNE1 CPNE3 CPSF1 CPSF2 CPSF3 CPSF4 CPSF6 CPSF7 CPT2 CPVL CRNKL1 CS CSDE1 CSE1L CSK CSNK1A1 CSNK1E CSNK2A1 CSNK2A2 CSRP2 CSTF1 CSTF2 CSTF2T CSTF3 CTBP1 CTBP2 CTCF CTNNA1 CTNNA2 CTNNAL1 CTNNB1 CTNNBL1 CTNND1 CTPS1 CTPS2 CTR9 CTTN CUL1 CUL2 CUL3 CUL4A CUL4B CUL5 CUL7 CUX1 CWC22 CXXC1 CYB5R3 CYRIB DAD1 DAP3 DARS1 DARS2 DAZAP1 DBN1 DBNL DBT DCAF1 DCAF6 DCAF7 DCD DCTN1 DCTN2 DCTN3 DCTN4 DCUN1D5 DCXR DDB1 DDI2 DDX1 DDX17 DDX19A DDX19B DDX20 DDX21 DDX23 DDX39A DDX41 DDX42 DDX47 DDX49 DDX5 DDX50 DDX6 DEAF1 DECR1 DEK DGUOK DHCR7 DHFR DHRS4 DHX15 DHX29 DHX30 DHX36 DHX38 DHX9 DIABLO DIAPH1 DICER1 DIDO1 DIMT1 DIS3 DKC1 DLAT DLD DLG1 DLST DMAP1 DMXL1 DNA2 DNAAF5 DNAJA1 DNAJA2 DNAJA3 DNAJB11 DNAJB6 DNAJC10 DNAJC13 DNAJC2 DNAJC7 DNAJC8 DNM1L DNM2 DNMT1 DOCK11 DOCK7 DOCK8 DPF2 DPM1 DPYSL3 DPYSL5 DRG1 DRG2 DSG2 DST DYNC1H1 DYNC1I2 DYNC1LI1 DYNC2H1 DYNLL1 E2F6 EARS2 ECD ECHDC1 ECHS1 ECPAS EDC4 EEA1 EED EEF1A1 EEF1B2 EEF1D EEF1G EEF2 EEFSEC EFTUD2 EGLN1 EHD4 EHMT1 EIF2A EIF2AK2 EIF2B3 EIF2B4 EIF2B5 EIF2D EIF2S1 EIF2S2 EIF3A EIF3B EIF3D EIF3E EIF3F EIF3G EIF3H EIF3I EIF3K EIF3L EIF3M EIF4A1 EIF4A3 EIF4B EIF4E EIF4G1 EIF4G2 EIF4H EIF5 ELAC2 ELAVL1 ELF2 ELL ELOA ELOB ELOC ELP1 ELP2 ELP3 EMD EML4 EMSY ENAH ENO1 ENPP1 ENTPD8 EP300 EPB41 EPB41L1 EPB41L2 EPB41L3 EPHB1 EPN1 EPRS1 ERBIN ERCC2 ERCC6 ERH ERP44 ESYT1 ESYT2 ETF1 ETFA ETFB EWSR1 EXOC6 EXOSC1 EXOSC2 EXOSC3 EXOSC4 EXOSC6 EXOSC7 EXOSC8 EXOSC9 EZH2 FABP5 FAF1 FAF2 FAIM FAM120A FANCD2 FANCI FAR1 FARSA FARSB FASN FASTKD2 FASTKD4 FBL FBXO11 FBXO38 FBXO7 FDFT1 FDPS FEN1 FHL1 FIP1L1 FKBP4 FKBP5 FKBP8 FLNA FLNB FLNC FLOT2 FMC1-LUC7L2 FMR1 FOXK2 FSCN1 FTH1 FUBP1 FUBP3 FUS FXR1 FYTTD1 G3BP1 G3BP2 G6PD GANAB GAPDH GAPVD1 GATA6 GATAD2A GBA1 GCA GCN1 GDI2 GEMIN5 GET3 GET4 GFM1 GFPT1 GIGYF2 GLE1 GLMN GLRX3 GLS GLUD1 GMPPB GMPS GNA11 GNAI1 GNAI3 GNAS GNB1 GNB2 GNL3 GOLGA2 GOLPH3 GPD2 GPI GPKOW GPN1 GPS1 GRHPR GRSF1 GRWD1 GSPT1 GSTK1 GSTO1 GTF2F1 GTF2F2 GTF2H1 GTF3C1 GTF3C2 GTF3C3 GTF3C4 GTF3C5 GTPBP6 GYS1 H1-2 HADHA HADHB HAUS5 HAX1 HBS1L HCFC1 HDAC1 HDAC2 HDLBP HEATR3 HECTD1 HECTD3 HECTD4 HELLS HERC4 HGH1 HGS HIBADH HIC2 HK1 HK2 HLTF HMG20A HMGCS1 HNRNPA0 HNRNPA2B1 HNRNPA3 HNRNPAB HNRNPC HNRNPD HNRNPDL HNRNPF HNRNPH1 HNRNPH2 HNRNPH3 HNRNPK HNRNPL HNRNPLL HNRNPM HNRNPR HNRNPU HNRNPUL1 HOMER1 HOMER2 HPRT1 HSD17B10 HSD17B4 HSP90AA1 HSP90AB1 HSP90B1 HSPA14 HSPA2 HSPA4 HSPA5 HSPA6 HSPA8 HSPA9 HSPB1 HSPBP1 HSPD1 HSPH1 HTATSF1 HTT HUWE1 IARS1 IARS2 IDH3A IDH3B IDH3G IDI1 IER2 IGF2BP1 IGF2BP2 IGF2BP3 IK ILF2 ILF3 IMPDH2 INA INTS1 INTS10 INTS11 INTS13 INTS14 INTS2 IPO4 IPO5 IPO7 IPO9 IQGAP1 IQGAP2 IRF2BP1 IRS4 IST1 ISY1 ISYNA1 ITCH ITGA6 ITGAV ITPA JMY JUP KARS1 KATNAL2 KCTD12 KDM1A KDM3B KDM4A KHDRBS1 KHDRBS3 KHSRP KIAA1549L KIF11 KIF13B KIF1A KIF20A KIF22 KIF2C KIF5B KIFBP KMT2C KNTC1 KPNA1 KPNA2 KPNA3 KPNA4 KPNA6 KPNB1 KPRP KRI1 KRR1 KRT18 L3MBTL2 LAMA5 LAMP2 LAMTOR1 LANCL1 LAP3 LARP4 LARP4B LARS1 LAS1L LDHA LDHB LEO1 LETM1 LGALS3BP LIN7C LIN9 LIPE LMNA LMNB1 LMNB2 LONP1 LPCAT1 LRBA LRPPRC LRRC40 LRRC41 LRRC47 LRRC59 LRRC8A LRRK2 LRWD1 LSS LTA4H LUC7L LUC7L3 MACF1 MACROH2A1 MAD2L1 MAGED1 MAGED2 MAGOH MAGOHB MAP1B MAP1S MAP3K7 MAP4K4 MAP4K5 MAPRE1 MAPRE2 MARS2 MATR3 MAU2 MAZ MBD3 MBIP MCCC1 MCCC2 MCM2 MCM3 MCM4 MCM5 MCM6 MCM7 MCMBP MDH2 MDN1 MED14 MED16 MED17 MED20 MED24 MED27 MED6 MED8 MEN1 METTL15 METTL3 MFAP1 MGA MLF2 MLH1 MMUT MOB2 MOB4 MOGS MON2 MORC3 MORF4L1 MOV10 MPG MPHOSPH8 MRC2 MRE11 MRI1 MRM3 MRPL1 MRPL10 MRPL11 MRPL19 MRPL2 MRPL24 MRPL3 MRPL38 MRPL39 MRPL44 MRPL49 MRPL58 MRPS10 MRPS15 MRPS16 MRPS2 MRPS22 MRPS23 MRPS25 MRPS26 MRPS27 MRPS28 MRPS30 MRPS31 MRPS33 MRPS34 MRPS35 MRPS7 MRPS9 MRTO4 MSH2 MSH3 MSH6 MSI1 MSI2 MSLN MT-CO2 MTA1 MTA2 MTA3 MTHFD1 MTHFD1L MTHFR MTIF2 MTOR MTPAP MTREX MTX2 MTX3 MYC MYEF2 MYH10 MYH9 MYL6 MYLK MYO1C MYO1D MYO6 NAA10 NAA15 NAA35 NAP1L1 NAP1L4 NAPA NARS1 NASP NBR1 NCAPD3 NCAPG NCAPH NCBP1 NCBP2 NCBP3 NCDN NCKAP1 NCKIPSD NCOR1 NDRG1 NDUFA10 NDUFA5 NDUFA8 NDUFA9 NDUFAF3 NDUFAF4 NDUFB10 NDUFB4 NDUFB5 NDUFS1 NDUFS2 NDUFS3 NDUFS7 NDUFS8 NEFM NELFB NFRKB NFS1 NHP2 NIPBL NIPSNAP1 NKAP NKRF NLE1 NMD3 NME2 NME3 NOC2L NOC3L NOC4L NOL11 NOL9 NOMO1 NONO NOP58 NOSIP NPEPPS NPLOC4 NPM1 NPM3 NR2F2 NRF1 NSDHL NSF NSUN2 NT5DC2 NTPCR NUCLEOLIN NUDT16L1 NUDT21 NUF2 NUMA1 NUP107 NUP133 NUP153 NUP155 NUP160 NUP188 NUP205 NUP214 NUP35 NUP37 NUP43 NUP50 NUP54 NUP85 NUP88 NUP93 NUP98 NXF1 OAT OCRL OGA OGDH OGT OPA1 ORC5 OSBPL11 OSBPL3 OSBPL9 OSTF1 OTUD4 OXSR1 P4HA1 P4HB PA2G4 PABPC4 PABPN1 PACSIN2 PAF1 PAICS PALM2AKAP2 PALS1 PANK4 PARD3 PARP1 PAXIP1 PBRM1 PC PCBP1 PCBP2 PCDHGA6 PCF11 PCGF5 PCGF6 PCID2 PCK2 PCMT1 PCNA PDCD10 PDCD4 PDCD6 PDCD6IP PDE12 PDF PDHA1 PDHB PDHX PDIA3 PDIA4 PDIA6 PDK3 PDLIM1 PDLIM5 PDLIM7 PDS5A PDXDC1 PDXP PEF1 PELO PELP1 PEX5 PFAS PFKL PFKM PFKP PFN1 PGAM5 PGBD4 PGD PGK1 PGM3 PGRMC1 PHB1 PHB2 PHF14 PHF3 PHF5A PHF6 PHGDH PHKB PHRF1 PI4KB PIH1D1 PIK3R4 PIP PITRM1 PKM PKN2 PLAA PLD3 PLEC PLK1 PLOD1 PLOD2 PLRG1 PLS3 PLXNA1 PMPCB PNKP PNN PNO1 POGZ POLA1 POLD1 POLD3 POLDIP3 POLE POLR1A POLR1B POLR1C POLR1D POLR2A POLR2B POLR2C POLR2D POLR2E POLR2F POLR2G POLR2H POLR2I POLR2K POLR2L POLR2M POLR3A POLR3C POLR3E POLRMT POR PPA2 PPHLN1 PPIA PPID PPIE PPIH PPIL1 PPIL4 PPM1A PPM1B PPM1G PPME1 PPP1CA PPP1CB PPP1CC PPP1R8 PPP1R9A PPP2R1A PPP2R1B PPP2R2A PPP4C PPP5C PPP6C PPP6R1 PPP6R3 PPWD1 PRC1 PRDM10 PRDX1 PRDX3 PRDX4 PRDX6 PRKAG1 PRKAR2A PRKCI PRKD2 PRKDC PRMT1 PRMT5 PRP4K PRPF19 PRPF3 PRPF31 PRPF4 PRPF40A PRPF6 PRPF8 PRPH PRPS2 PRPSAP2 PRR12 PRRC2C PSIP1 PSMA2 PSMA3 PSMA4 PSMA5 PSMA6 PSMA7 PSMB1 PSMB2 PSMB4 PSMB5 PSMB6 PSMB7 PSMC1 PSMC2 PSMC3 PSMC4 PSMC5 PSMC6 PSMD1 PSMD10 PSMD11 PSMD12 PSMD13 PSMD14 PSMD2 PSMD3 PSMD4 PSMD6 PSMD7 PSMD8 PSME3 PSMG1 PSPC1 PTBP1 PTCD3 PTGES2 PTGES3 PTOV1 PTPN1 PTPN11 PTS PUF60 PUM1 PUS1 PWP1 PYCR1 PYCR2 QKI QPCTL QRICH1 RAB10 RAB11FIP1 RAB1B RAB21 RAB3GAP2 RAB7A RABGGTA RACK1 RAD18 RAD21 RAD50 RAD54L2 RADX RAE1 RALGAPA1 RALY RAN RANBP1 RANBP2 RANGAP1 RAP1B RARS1 RAVER1 RBBP4 RBBP5 RBBP7 RBM10 RBM12B RBM14 RBM15 RBM17 RBM20 RBM22 RBM23 RBM25 RBM26 RBM39 RBM4 RBM42 RBM45 RBM5 RBM8A RBMX RBPJ RBX1 RCC1 RCC2 RCN1 RCN2 RCOR1 RCOR2 RCOR3 RDX RECQL RECQL5 RELA REPS1 REST REXO1 RFC2 RFC3 RFC4 RFC5 RFX1 RHEB RHOG RIF1 RIMOC1 RIOX2 RIPOR1 RLIG1 RLIM RNASEH2A RNF123 RNF168 RNF2 RNF20 RNF40 RNGTT RNH1 RNMT RNPS1 RO60 RPA1 RPA2 RPAP1 RPAP2 RPAP3 RPL10 RPL10A RPL11 RPL12 RPL13 RPL13A RPL14 RPL15 RPL17 RPL18 RPL18A RPL19 RPL21 RPL22 RPL23 RPL23A RPL24 RPL26 RPL27 RPL27A RPL28 RPL29 RPL3 RPL30 RPL31 RPL32 RPL34 RPL35 RPL35A RPL36 RPL37A RPL38 RPL4 RPL5 RPL6 RPL7 RPL7A RPL8 RPL9 RPLP0 RPLP1 RPN1 RPN2 RPP30 RPRD1A RPRD1B RPRD2 RPS10 RPS11 RPS12 RPS13 RPS14 RPS15 RPS16 RPS17 RPS19 RPS2 RPS20 RPS21 RPS23 RPS24 RPS25 RPS26 RPS27 RPS27A RPS27L RPS28 RPS3 RPS3A RPS4X RPS5 RPS6 RPS7 RPS8 RPS9 RPSA RRAS2 RREB1 RRM1 RRN3 RSF1 RTCA RTCB RTF2 RTRAF RTTN RUVBL1 RUVBL2 SACM1L SACS SAE1 SAFB SAFB2 SALL2 SAMD1 SAP130 SAP18 SAP30BP SAR1A SARNP SART1 SART3 SATB2 SBDS SBF2 SCAF1 SCAF11 SCAF4 SCAF8 SCAI SCD SCFD1 SCIN SCML2 SCP2 SCRIB SCYL1 SCYL2 SDHA SDHB SEC11A SEC13 SEC23A SEC31A SEC61A1 SEC61B SEC62 SEC63 SEH1L SERBP1 SERPINB9 SERPINH1 SETD1A SETD2 SF1 SF3A1 SF3A2 SF3A3 SF3B1 SF3B2 SF3B3 SF3B4 SF3B5 SFPQ SFXN1 SFXN2 SH3KBP1 SHMT2 SHOC2 SIN3A SIPA1L3 SIX5 SKIC3 SKIC8 SKP1 SLAIN1 SLAIN2 SLC16A1 SLC19A1 SLC1A5 SLC25A1 SLC25A11 SLC25A12 SLC25A13 SLC25A22 SLC25A3 SLC25A5 SLC25A6 SLC27A4 SLC3A2 SLC4A1AP SLC7A5 SLFN11 SLIRP SLTM SLU7 SMARCA1 SMARCA2 SMARCA4 SMARCA5 SMARCAD1 SMARCB1 SMARCC1 SMARCC2 SMARCD1 SMARCD2 SMARCD3 SMARCE1 SMC1A SMC1B SMC2 SMC3 SMC4 SMCHD1 SMG1 SMU1 SND1 SNRNP200 SNRNP40 SNRNP70 SNRPA SNRPA1 SNRPB2 SNRPD1 SNRPD2 SNRPD3 SNRPE SNRPF SNRPG SNU13 SNW1 SNX27 SNX9 SON SOS1 SP1 SP3 SPAG9 SPIN1 SPIN2B SPIN3 SPIN4 SPINDOC SPIRE2 SPOUT1 SPTBN1 SQSTM1 SRC SRCAP SRI SRM SRP14 SRP19 SRP54 SRP68 SRP72 SRP9 SRPK1 SRPRA SRPRB SRRM1 SRRM2 SRRT SRSF1 SRSF10 SRSF2 SRSF3 SRSF4 SRSF6 SRSF7 SRSF9 SS18 SSR4 SSRP1 STAG1 STAG2 STAU1 STEAP3 STEEP1 STIP1 STK38 STK38L STOML2 STRAP STRBP STRN STRN3 STRN4 STUB1 STXBP3 SUB1 SUCLA2 SUCLG1 SUCLG2 SUDS3 SUGP1 SUGP2 SUGT1 SUMO1 SUPT16H SUPT4H1 SUPT5H SUPT6H SUPV3L1 SUZ12 SWAP70 SYMPK SYNCRIP TAB1 TACO1 TAF12 TAF4 TAF5 TAF6 TAF6L TAGLN2 TALDO1 TANGO6 TARBP1 TARDBP TARS1 TARS2 TASOR TBC1D15 TBC1D4 TBCB TBL1XR1 TBL3 TBP TBXT TCAF1 TCEA1 TCERG1 TCP1 TELO2 TERF2IP TES TEX10 TFAP2D TFCP2 TFRC THAP11 THOC1 THOC2 THOC3 THOC5 THOC6 THOC7 THRAP3 THUMPD1 TIA1 TIAL1 TIGD1 TIMELESS TIMM13 TIMM44 TIMM50 TIMM8B TJP2 TLE3 TLE5 TLN1 TMED9 TMEM109 TMEM33 TMOD1 TMPO TMX1 TMX3 TNPO1 TNPO2 TNPO3 TOE1 TOLLIP TOM1 TOMM22 TOP1 TOP2A TOP2B TOR1AIP1 TOX4 TP53 TP53BP1 TP53RK TPI1 TPM3 TPP1 TPR TRA2A TRA2B TRAFD1 TRAP1 TREX2 TRIM28 TRIM32 TRIM33 TRIM4 TRIP13 TRMT1 TRMT10C TRMT112 TRPS1 TRRAP TSC2 TSC22D3 TSEN34 TSFM TSLIG3A TSLIG3B TSPYL1 TSR1 TTC19 TTC6 TTF2 TTI1 TTK TUBA1C TUBB2A TUBB2B TUBB4A TUBB4B TUBB6 TUFM TUT4 TXNDC17 TXNDC5 TXNDC9 TXNL1 U2AF2 U2SURP UBA1 UBA2 UBAP2L UBE2E3 UBE2I UBE2M UBE3C UBE4A UBE4B UBL4A UBQLN2 UBR2 UBR4 UBR5 UBXN1 UBXN7 UCHL1 UCHL5 UCK2 UGDH UGGT1 UMPS UNC45A UPF1 UQCRC1 UQCRC2 UROD USO1 USP10 USP11 USP14 USP15 USP22 USP24 USP39 USP47 USP48 USP5 USP7 USP9X UTP14A UTP25 UTRN UXT VCP VDAC1 VEZF1 VIM VIRMA VPS26A VPS35 VTA1 WAPL WASF2 WBP11 WDHD1 WDR1 WDR18 WDR26 WDR3 WDR33 WDR36 WDR48 WDR5 WDR6 WDR70 WDR77 WDR82 WDTC1 WEE1 WIZ WRNIP1 WTAP XAB2 XIAP XPO1 XPO5 XPO6 XPO7 XPOT XRCC1 XRCC5 XRCC6 XRN1 XRN2 XTBD1 YARS1 YEATS2 YEATS4 YTHDC1 YTHDF2 YWHAB YWHAE YWHAG YWHAH YWHAQ YWHAZ YY1 ZBTB10 ZBTB33 ZC3H11A ZC3H14 ZC3H15 ZC3H18 ZC3H4 ZC3H7B ZC3HAV1 ZC3HC1 ZCCHC12 ZCCHC8 ZFR ZMYM2 ZMYM3 ZMYM4 ZMYND8 ZNF143 ZNF148 ZNF24 ZNF326 ZNF362 ZNF384 ZNF598 ZNF629 ZNF638 ZNF687 ZNHIT6 ZRANB2 ZW10 ZYX

Column: mmc4.xlsx-Table_S3-Gene_names
Caption: We similarly examined the changes in the RNAPII interactome upon UV irradiation (Figure 2C; **Table S3**)  Table S3. RNAPII Proteomics, Related to Figure 2
Genes (1666): AAAS AAMP AARS1 AARS2 ABCE1 ABCF1 ABCF2 ABCF3 ABT1 ACAA2 ACACA ACAD11 ACAD9 ACAT1 ACAT2 ACBD3 ACO2 ACOT13 ACOT2 ACOT9 ACSL1 ACSL3 ACTBL2 ACTG1 ACTN1 ACTN4 ACTR1A ACTR2 ACTR3 ACTR5 ACTR6 ADAR ADNP ADSS2 AGL AGPS AHCY AHNAK AIFM1 AIMP1 AIMP2 AKAP1 ALDH18A1 ALDH1B1 ALDH2 ALDH5A1 ALDH6A1 ALDH9A1 ALDOA ALG13 ALYREF AMBRA1 AMOT ANAPC1 ANAPC2 ANAPC4 ANAPC5 ANAPC7 ANKHD1 ANP32A ANP32B ANP32E ANXA11 ANXA5 ANXA6 ANXA7 AP1B1 AP1G1 AP1M1 AP1S2 AP2A1 AP2A2 AP2M1 AP2S1 AP3D1 AP3S1 API5 AQR ARF4 ARF5 ARFGEF2 ARGLU1 ARHGAP23 ARHGDIA ARHGEF10 ARHGEF2 ARID1A ARID1B ARID2 ARID3A ARID3B ARID4A ARID4B ARL1 ARL8B ARMC6 ARMC8 ARPC1B ARPC2 ARPC3 ARRB2 ASCC3 ASH2L ASNS ASPM ATAD3A ATG13 ATG2A ATG7 ATL2 ATL3 ATP12A ATP1A1 ATP1B3 ATP5F1A ATP5F1B ATP5F1C ATP5MG ATP5MK ATP5PO ATP6V0D1 ATP6V1A ATP6V1H ATPAF1 ATR ATRIP ATXN10 ATXN2 ATXN2L ATXN3 BABAM2 BAG2 BANP BAP1 BAZ1A BAZ1B BAZ2A BCAS2 BCAT2 BCCIP BCLAF1 BIRC6 BLM BOD1L1 BPTF BRAT1 BRCA1 BRD4 BTAF1 BUB3 BUD23 BUD31 BYSL C1QBP C2CD5 C8orf33 CACYBP CAD CALD1 CALU CAMK2D CAND1 CANX CAPN1 CAPN2 CAPNS1 CAPRIN1 CAPZA1 CAPZB CARM1 CARS2 CASK CBX3 CBX5 CCAR1 CCAR2 CCDC124 CCDC47 CCNK CCT2 CCT3 CCT4 CCT5 CCT6A CCT7 CCT8 CD2AP CD2BP2 CDC16 CDC20 CDC23 CDC27 CDC37 CDC40 CDC42 CDC42BPB CDC45 CDC5L CDC7 CDC73 CDH1 CDK5 CDK5RAP3 CDK9 CDKN2A CDKN2AIP CECR2 CENPV CEP170 CEP250 CFAP20 CFL1 CHAF1B CHAMP1 CHD3 CHD4 CHD7 CHD8 CHERP CHUK CIAO1 CIP2A CIZ1 CKAP2 CKAP5 CKB CLIC1 CLIC4 CLINT1 CLK3 CLP1 CLPB CLPP CLTC CMAS CMTR1 CNNM3 CNOT1 CNOT11 CNOT7 COIL COPA COPB1 COPB2 COPE COPG2 COPS2 COPS3 COPS4 COPS5 COPS6 COPS7A COPS7B CORO1A CORO1C CORO7 COX4I1 COXFA4 CPNE1 CPNE3 CPSF1 CPSF2 CPSF3 CPSF4 CPSF6 CPSF7 CPT2 CPVL CS CSK CSNK1A1 CSNK1E CSNK2A2 CSNK2B CSRP2 CSTF1 CSTF2 CSTF2T CSTF3 CTBP1 CTBP2 CTCF CTNNA1 CTNNA2 CTNNAL1 CTNNB1 CTNNBL1 CTPS1 CTPS2 CTR9 CTSD CUL1 CUL2 CUL3 CUL4A CUL4B CUL5 CUL7 CUX1 CWC22 CXXC1 CYB5R3 CYFIP1 DAD1 DAP3 DARS2 DBN1 DBNL DBT DCAF1 DCAF7 DCAF8 DCD DCTN2 DCTN3 DCTN4 DCUN1D5 DCXR DDB1 DDI2 DDX1 DDX17 DDX20 DDX21 DDX23 DDX41 DDX42 DDX46 DDX49 DDX6 DEAF1 DEK DGUOK DHCR7 DHRS4 DHX15 DHX16 DHX29 DHX30 DHX36 DHX38 DHX9 DIABLO DIAPH1 DICER1 DIDO1 DIMT1 DIS3 DKC1 DLAT DLD DLG1 DLST DMAP1 DMXL1 DNA2 DNAAF5 DNAJA2 DNAJA3 DNAJB11 DNAJB6 DNAJC10 DNAJC13 DNAJC2 DNAJC7 DNAJC8 DNM1L DNM2 DNMT1 DOCK11 DOCK7 DOCK8 DPF2 DPM1 DPYSL3 DPYSL5 DRG1 DRG2 DSG2 DST DYNC1H1 DYNC1I2 DYNC2H1 E2F6 EARS2 ECHDC1 ECHS1 EDC4 EEA1 EED EEF1D EEF1E1 EEF1G EEF2 EEFSEC EGLN1 EHD4 EHMT1 EHMT2 EIF2A EIF2AK2 EIF2B3 EIF2B5 EIF2S1 EIF2S2 EIF3A EIF3D EIF3F EIF3I EIF3K EIF3M EIF4A1 EIF4A3 EIF4B EIF4E EIF4G1 EIF5 ELAC2 ELAVL1 ELF2 ELL ELOA ELOB ELOC ELP2 ELP3 EMD EMG1 ENAH ENO1 ENPP1 ENTPD8 EP300 EPB41 EPB41L2 EPB41L3 EPHB1 EPN1 EPPK1 EPRS1 ERBIN ERCC2 ERCC6 ERH ERP44 ESYT1 ESYT2 ETF1 ETFA ETFB EWSR1 EXOSC2 EXOSC3 EXOSC4 EXOSC6 EXOSC7 EXOSC9 EZH2 FABP5 FAF1 FAF2 FAIM FAM120A FANCD2 FANCI FAR1 FASN FASTKD2 FASTKD4 FBL FBLL1 FBXO11 FBXO38 FDFT1 FDPS FEN1 FHL1 FIP1L1 FKBP4 FKBP5 FKBP8 FLNA FLNC FLOT2 FMR1 FOXK2 FSCN1 FTH1 FUBP1 FUBP3 FUS FXR1 FYTTD1 G3BP2 G6PD GANAB GAPDH GAPVD1 GART GATA6 GATAD2A GATAD2B GBA1 GCA GDI2 GEMIN5 GET3 GET4 GFM1 GFPT1 GIGYF2 GLE1 GLMN GLRX3 GLS GLUD1 GMPPB GMPS GNA11 GNAI1 GNAI3 GNB1 GNB2 GNL3 GOLGA2 GOLPH3 GPD2 GPI GPKOW GPS1 GRHPR GRSF1 GSPT1 GSTO1 GTF2F1 GTF2F2 GTF2H1 GTF2I GTF3C2 GTF3C3 GTF3C4 GTF3C5 GTPBP6 GYS1 H1-2 H3-7 HADHA HADHB HAUS5 HAX1 HBS1L HCFC1 HDAC1 HDAC2 HDLBP HEATR3 HECTD1 HECTD3 HECTD4 HELLS HERC4 HGS HIC2 HK1 HLTF HMG20A HMGCS1 HNRNPA0 HNRNPA2B1 HNRNPA3 HNRNPAB HNRNPC HNRNPD HNRNPDL HNRNPF HNRNPH1 HNRNPH2 HNRNPH3 HNRNPK HNRNPL HNRNPLL HNRNPU HNRNPUL1 HOMER1 HOMER2 HOXC13 HPRT1 HSD17B4 HSP90AA1 HSP90AB1 HSPA14 HSPA2 HSPA4 HSPA5 HSPA6 HSPA8 HSPA9 HSPB1 HSPBP1 HSPD1 HSPH1 HTATSF1 HUWE1 IARS2 IDH3A IDH3B IDI1 IER2 IGF2BP1 IGF2BP2 IGF2BP3 ILF2 ILF3 IMPDH2 INA INTS10 INTS11 INTS14 INTS2 INTS3 IPO4 IPO5 IPO7 IPO9 IQGAP1 IQGAP2 IRF2BP1 IRS4 IST1 ISY1 ISYNA1 ITCH ITGA6 ITGAV ITPA JMY JUP KARS1 KATNAL2 KCTD12 KDM1A KDM4A KHDRBS1 KHDRBS3 KHSRP KIAA1549L KIF11 KIF13B KIF1A KIF20A KIF22 KIF2C KIFBP KIFC1 KMT2C KNTC1 KPNA1 KPNA2 KPNA3 KPNA4 KPNA6 KPNB1 KPRP KRI1 KRR1 KRT18 L3MBTL2 LAMA5 LAMP2 LAMTOR1 LANCL1 LAP3 LARP4 LARP4B LAS1L LDHA LDHB LEO1 LETM1 LGALS3BP LIN7C LIN9 LIPE LMNA LMNB1 LMNB2 LONP1 LRBA LRPPRC LRRC40 LRRC41 LRRC47 LRRC59 LRRC8A LRWD1 LSM14A LSS LTA4H LUC7L LUC7L2 MACF1 MACROH2A1 MAD2L1 MAGED2 MAGOH MAGOHB MAP1S MAP4 MAP4K4 MAP4K5 MAPRE1 MAPRE2 MARS2 MATR3 MAU2 MAZ MBD3 MBIP MCCC2 MCM2 MCM4 MCM5 MCM6 MCM7 MCMBP MDH2 MDN1 MED14 MED16 MED17 MED24 MED27 MED6 MED8 MEN1 METTL15 METTL3 MFAP1 MGA MLF2 MLH1 MMUT MOB2 MOB4 MON2 MORC3 MORF4L1 MOV10 MPHOSPH8 MRC2 MRE11 MRI1 MRM3 MRPL1 MRPL10 MRPL11 MRPL19 MRPL2 MRPL24 MRPL3 MRPL38 MRPL39 MRPL44 MRPL49 MRPL58 MRPS10 MRPS15 MRPS16 MRPS17 MRPS18B MRPS2 MRPS22 MRPS23 MRPS25 MRPS26 MRPS27 MRPS28 MRPS30 MRPS31 MRPS33 MRPS34 MRPS35 MRPS7 MRPS9 MRTO4 MSH2 MSH3 MSI1 MSI2 MSLN MTA1 MTHFD1 MTHFD1L MTHFR MTIF2 MTOR MTPAP MTREX MTX2 MTX3 MYC MYEF2 MYH9 MYL6 MYLK MYO1C MYO6 NAA10 NAA35 NAP1L1 NAPA NARS1 NASP NBR1 NCAPD3 NCAPG NCAPH NCBP1 NCBP2 NCBP3 NCDN NCKAP1 NCKIPSD NCOR1 NDUFA10 NDUFA13 NDUFA8 NDUFA9 NDUFAF4 NDUFB10 NDUFB4 NDUFB5 NDUFS1 NDUFS2 NDUFS7 NDUFS8 NEFM NELFB NFRKB NFS1 NHP2 NIPBL NIPSNAP1 NKAP NLE1 NMD3 NOC2L NOC3L NOC4L NOL11 NOL9 NOMO1 NONO NOP58 NOSIP NPEPPS NPLOC4 NPM1 NPM3 NR2F2 NRF1 NSDHL NSF NSUN2 NT5DC2 NUCLEOLIN NUDT16L1 NUDT21 NUF2 NUMA1 NUP107 NUP133 NUP155 NUP160 NUP188 NUP205 NUP35 NUP37 NUP43 NUP50 NUP54 NUP85 NUP88 NUP93 NUP98 NXF1 OAT OCRL OGA OGDH OGT OPA1 OSBPL11 OSBPL3 OSBPL9 OSTF1 OTUD4 OXSR1 P4HA1 P4HB PA2G4 PABPC4 PABPN1 PACSIN2 PAF1 PAICS PALM2AKAP2 PALS1 PANK4 PARD3 PARP1 PAXBP1 PAXIP1 PBRM1 PC PCBP1 PCBP2 PCDHGA6 PCF11 PCGF5 PCGF6 PCID2 PCK2 PCMT1 PCNA PDCD10 PDCD4 PDCD6 PDCD6IP PDE12 PDF PDHB PDHX PDIA3 PDIA4 PDK3 PDLIM1 PDLIM5 PDLIM7 PDS5A PDXDC1 PDXP PEF1 PELO PELP1 PEX5 PFAS PFKL PFKM PFKP PFN1 PGBD4 PGD PGK1 PGM3 PGRMC1 PHB1 PHB2 PHF14 PHF3 PHF5A PHF6 PHKB PHRF1 PI4KB PIH1D1 PIK3R4 PIP PITRM1 PKM PKN2 PLAA PLD3 PLOD1 PLOD2 PLRG1 PLS3 PLXNA1 PNKP PNN PNO1 POGZ POLA1 POLD1 POLD3 POLDIP2 POLR1A POLR1B POLR1C POLR1D POLR2A POLR2B POLR2C POLR2D POLR2E POLR2F POLR2G POLR2H POLR2I POLR2J2 POLR2K POLR2L POLR3A POLR3C POLR3E POLRMT PPA2 PPHLN1 PPIA PPID PPIE PPIH PPIL1 PPIL4 PPM1A PPM1B PPM1G PPME1 PPP1CA PPP1CB PPP1CC PPP1R10 PPP1R8 PPP2R1A PPP2R1B PPP2R2A PPP4C PPP5C PPP6C PPP6R1 PPP6R3 PPWD1 PRC1 PRDM10 PRDX1 PRDX3 PRDX4 PRDX6 PRKAG1 PRKAR2A PRKCI PRKD2 PRKDC PRMT5 PRP4K PRPF19 PRPF3 PRPF31 PRPF4 PRPF40A PRPF6 PRPF8 PRPH PRPS2 PRPSAP2 PRR12 PRRC2C PSIP1 PSMA1 PSMA2 PSMA3 PSMA4 PSMA5 PSMA6 PSMA7 PSMB1 PSMB2 PSMB3 PSMB4 PSMB5 PSMB6 PSMB7 PSMC1 PSMC2 PSMC3 PSMC4 PSMC5 PSMC6 PSMD1 PSMD10 PSMD11 PSMD12 PSMD13 PSMD14 PSMD3 PSMD4 PSMD6 PSMD7 PSMD8 PSME3 PSMG1 PSPC1 PTBP1 PTCD1 PTCD3 PTGES2 PTGES3 PTOV1 PTPN1 PTPN11 PTS PUF60 PUM1 PUS1 PWP1 QKI QPCTL QRICH1 RAB10 RAB11FIP1 RAB21 RAB3GAP2 RAB7A RABGGTA RACK1 RAD18 RAD21 RAD50 RAD54L2 RADX RAE1 RALY RAN RANBP1 RANBP2 RANGAP1 RAP1B RARS1 RAVER1 RBBP4 RBBP5 RBBP7 RBM12B RBM14 RBM15 RBM17 RBM20 RBM22 RBM25 RBM26 RBM4 RBM42 RBM45 RBM5 RBM7 RBM8A RBMX RBPJ RBX1 RCC1 RCC2 RCN1 RCN2 RCOR1 RCOR2 RCOR3 RDH11 RDX RECQL RECQL5 REEP3 RELA REPS1 REST REXO1 RFC2 RFC3 RFC4 RFC5 RFX1 RHEB RIF1 RIMOC1 RING1 RIOX2 RIPOR1 RLIG1 RLIM RNF123 RNF168 RNF2 RNF20 RNF40 RNF5 RNGTT RNH1 RNMT RNPS1 RO60 RPA1 RPA2 RPAP1 RPAP2 RPAP3 RPL10 RPL10A RPL11 RPL13 RPL14 RPL15 RPL17 RPL18 RPL18A RPL19 RPL21 RPL22 RPL23 RPL23A RPL24 RPL26 RPL27 RPL28 RPL30 RPL31 RPL32 RPL34 RPL35A RPL36 RPL38 RPL4 RPL5 RPL6 RPL7 RPL8 RPL9 RPLP1 RPN1 RPN2 RPRD1A RPRD1B RPRD2 RPS11 RPS12 RPS13 RPS14 RPS15 RPS16 RPS18 RPS19 RPS20 RPS21 RPS23 RPS24 RPS25 RPS27 RPS27A RPS28 RPS3 RPS3A RPS4X RPS5 RPS6 RPS7 RPS8 RPS9 RRAS2 RREB1 RRM1 RRN3 RSF1 RTCA RTCB RTF2 RTRAF RTTN RUVBL1 RUVBL2 SACM1L SACS SAE1 SAFB SAFB2 SALL2 SAMD1 SAP130 SAP18 SARNP SART1 SART3 SATB2 SBDS SBF2 SCAF1 SCAF11 SCD SCFD1 SCIN SCML2 SCP2 SCRIB SCYL1 SCYL2 SDHA SDHB SEC13 SEC22B SEC23A SEC31A SEC61A1 SEC61B SEC62 SEC63 SEH1L SERPINH1 SETD1A SETD2 SF1 SF3A1 SF3A2 SF3A3 SF3B1 SF3B3 SF3B4 SF3B5 SFPQ SFXN1 SFXN2 SH3KBP1 SHOC2 SIN3A SIPA1L3 SIX5 SKIC3 SKIC8 SKP1 SLAIN1 SLAIN2 SLC16A1 SLC19A1 SLC1A5 SLC25A1 SLC25A11 SLC25A12 SLC25A13 SLC25A22 SLC25A3 SLC25A5 SLC25A6 SLC27A4 SLC3A2 SLC4A1AP SLC7A5 SLFN11 SLIRP SLTM SLU7 SMARCA1 SMARCA2 SMARCA4 SMARCA5 SMARCAD1 SMARCB1 SMARCC1 SMARCC2 SMARCD1 SMARCD2 SMARCD3 SMARCE1 SMC1B SMC2 SMC3 SMC4 SMCHD1 SMG1 SMU1 SND1 SNRNP200 SNRNP70 SNRPA SNRPA1 SNRPB2 SNRPD1 SNRPD2 SNRPD3 SNRPE SNRPF SNRPG SNU13 SNW1 SNX27 SNX9 SON SOS1 SP3 SPAG9 SPIN1 SPIN2B SPIN3 SPIN4 SPINDOC SPIRE2 SPOUT1 SPTBN1 SRC SRCAP SRI SRM SRP14 SRP19 SRP54 SRP68 SRPK1 SRPRA SRPRB SRRM1 SRRT SRSF1 SRSF6 SRSF7 SRSF9 SSBP1 SSR4 SSRP1 STAU1 STEAP3 STIP1 STK38 STK38L STOML2 STRAP STRBP STRN STRN3 STRN4 STUB1 STXBP3 SUCLG1 SUDS3 SUGP2 SUGT1 SUMO1 SUPT16H SUPT4H1 SUPT5H SUPT6H SUPV3L1 SUZ12 SWAP70 SYNCRIP TAF12 TAF15 TAF4 TAF5 TAF6 TAF6L TAGLN2 TALDO1 TANGO6 TARBP1 TARDBP TARS1 TARS2 TASOR TBC1D15 TBC1D4 TBL1XR1 TBL3 TBP TBXT TCAF1 TCEA1 TCERG1 TCP1 TELO2 TERF2IP TES TEX10 TFAP2D TFCP2 TFRC THAP11 THOC1 THOC2 THOC3 THOC5 THOC6 THOC7 THRAP3 TIA1 TIAL1 TIGD1 TIMELESS TIMM13 TIMM50 TIMM8B TJP2 TLE3 TLE5 TLN1 TMED9 TMEM109 TMOD1 TMPO TMX3 TNPO1 TNPO3 TOE1 TOLLIP TOM1 TOP1 TOP2A TOP2B TOR1AIP1 TOX4 TP53 TP53BP1 TP53RK TPI1 TPP1 TRAFD1 TRAP1 TREX2 TRIM27 TRIM28 TRIM32 TRIM33 TRIM4 TRIP13 TRMT1 TRMT10C TRMT112 TRPS1 TRRAP TSC2 TSC22D3 TSEN34 TSFM TSLIG3A TSLIG3B TSR1 TTC19 TTC6 TTF2 TTK TUBA1C TUBB2A TUBB3 TUBB6 TUFM TUT4 TXNDC17 TXNDC9 TXNL1 U2AF2 U2SURP UBA1 UBA2 UBAP2L UBE2E3 UBE2I UBE2M UBE3C UBE4A UBL4A UBQLN2 UBR2 UBR4 UBR5 UBXN1 UBXN7 UCHL1 UCHL5 UCK2 UGDH UGGT1 UMPS UNC45A UPF1 UQCRC1 UQCRC2 UROD USO1 USP10 USP11 USP14 USP15 USP22 USP24 USP39 USP47 USP48 USP5 USP7 USP9X UTP14A UTP25 UTRN UXT VARS1 VDAC1 VEZF1 VIM VIRMA VPS26A VTA1 WAPL WASF2 WBP11 WDHD1 WDR1 WDR18 WDR26 WDR3 WDR33 WDR48 WDR5 WDR70 WDR77 WDR82 WDTC1 WEE1 WIZ WRNIP1 WTAP XIAP XPO1 XPO5 XPO6 XPO7 XPOT XRCC1 XRCC5 XRCC6 XRN1 XRN2 XTBD1 YARS1 YEATS2 YEATS4 YLPM1 YTHDC1 YTHDF2 YWHAB YWHAG YWHAH YWHAQ YWHAZ YY1 ZBTB10 ZBTB33 ZC3H11A ZC3H14 ZC3H15 ZC3H18 ZC3H4 ZC3H7B ZC3HAV1 ZCCHC12 ZCCHC8 ZFR ZMYM2 ZMYM3 ZMYM4 ZNF143 ZNF24 ZNF326 ZNF362 ZNF384 ZNF598 ZNF629 ZNF638 ZNF687 ZNHIT6 ZRANB2 ZW10 ZYX
